Paper: PMC2579334
Gene lists read by software from the paper's tables and supplementary files (Rummagene). Names were converted to human gene symbols, whatever the organism studied; row order is not kept.

Column: pone.0003686.s006.xls-mas5_up-Unnamed_8
Caption: in ICU patients, compared with control subjects (>2 fold change with a 5% FDR (**Supplemental data sheet S1**)  SAM results(3.61 MB XLS)  Click here for additional data file
Genes (1282): AAK1 AATF ABAT ABCA1 ABCA5 ABCB6 ABCC4 ABCC5 ABCD2 ABCE1 ABCF2 ABHD17B ABHD2 ABLIM2 ABLIM3 ABTB1 ACACA ACACB ACAP3 ACER3 ACKR1 ACLY ACOT8 ACOX1 ACSBG1 ACSL1 ACSL4 ACTR1A ACVR1 ADAMTS1 ADAMTS17 ADH5 ADM ADRM1 AEN AFF1 AGFG1 AGPS AGTRAP AHCYL1 AIFM1 AIFM2 AKIRIN1 AKIRIN2 AKR1A1 AKR1B10 AKR1C1 AKR1C2 AKR1C3 ALDH1A3 ALDH3A2 ALG12 ALPK1 AMOTL1 AMPD3 ANAPC4 ANAPC7 ANGPT2 ANKRD1 ANKRD10 ANKRD11 ANKRD28 ANKRD34A ANP32A ANP32B ANXA2 ANXA4 AOX1 AP1M1 AP2A2 AP3D1 AP4M1 APBB1IP APEX2 APMAP APOBEC3A APP APRT ARHGAP20 ARHGAP26 ARHGEF12 ARID5B ARL4A ARMC8 ARPC3 ARPC4 ARPP21 ARRDC2 ARRDC3 ARRDC4 ARSG ARSK ARV1 ASAP3 ASPSCR1 ASRGL1 ASXL2 ATAD2 ATN1 ATOSA ATOX1 ATP11A ATP13A1 ATP13A3 ATP1A1 ATP6V0A1 ATP6V0A2 ATP6V0B ATP6V0E1 ATP6V1E1 ATR AUP1 AVEN AVL9 B4GALT5 BABAM2 BACH1 BAIAP2L1 BAX BAZ1A BCL2L1 BEST3 BIN3 BLOC1S2 BMAL1 BORCS6 BPNT2 BRD4 BRI3 BUD23 BYSL C1orf198 C8orf76 C9orf40 CALM1 CANT1 CAPG CAPN2 CAPRIN2 CAPZA1 CARS1 CASP3 CAST CBFB CBLB CC2D1B CCDC47 CCDC6 CCDC97 CCL2 CCNA1 CCND3 CCNE1 CCPG1 CCT2 CCT5 CCT6A CCT7 CD2BP2 CD55 CD80 CD82 CD99L2 CDC42EP3 CDC42SE1 CDC42SE2 CDCA5 CDCA7 CDH12 CDH15 CDK6 CDK7 CDKN1A CDKN2B CDT1 CDYL CEBPA CEBPD CEBPZ CELF1 CELF2 CENPL CEP164 CEP290 CERK CERT1 CES2 CFAP97 CFLAR CGREF1 CHAC1 CHAC2 CHD7 CHD9 CHGB CHI3L1 CHMP1B CHORDC1 CHRNA1 CHRNB1 CHRND CHST1 CIAPIN1 CIB1 CIDEC CKMT2 CKS2 CLCN7 CLIC6 CLN5 CLN8 CLPTM1 CLPTM1L CLTA CLTB CLTCL1 CMSS1 CMTM7 CNOT12 CNOT3 CNPPD1 CNR1 COBL COL12A1 COL25A1 COPA COPS8 COQ4 CORO1C CP CPD CPEB4 CPLX1 CPM CPSF3 CPSF4 CRBN CRELD1 CRTC2 CSNK1A1 CSNK1D CSPG4 CSPP1 CST3 CTPS1 CTSD CTSS CTTN CUL7 CUX1 CXCL2 CXCL8 CXXC1 CYLD CYP4B1 DAP3 DAPK3 DAXX DAZAP1 DCAF1 DCAF13 DCAF4 DCDC2 DCP2 DCUN1D1 DCXR DDB1 DDN DDRGK1 DDX21 DDX23 DDX28 DDX39A DDX42 DENND1A DENND4A DERL2 DGAT2 DGKZ DHCR24 DHDDS DHRS7 DHRSX DHX33 DHX36 DHX37 DHX8 DIAPH1 DICER1 DISC1 DKC1 DLG5 DNAAF5 DNAJB11 DNAJC1 DNAJC13 DNAJC2 DNAJC6 DNAL1 DNPEP DOCK7 DOLK DPH3 DPP3 DRAP1 DSTYK DTNB DTNBP1 DUSP23 DUSP4 DYNC1H1 E2F3 EBNA1BP2 ECHDC3 ECPAS EDF1 EDN1 EDNRB EFTUD2 EGLN1 EHD3 EIF2AK4 EIF2B4 EIF2S1 EIF3A EIF3B EIF3D EIF4A1 EIF4E2 EIF5A EIF5B ELK1 ELL2 ELL3 ELMO2 EMG1 EML5 ENO1 ENTPD6 EPB41L5 EPHX1 EPS15L1 ERP44 ERRFI1 ESF1 ETF1 ETS2 ETV5 ETV6 EXOSC2 EXOSC3 EXOSC4 EXOSC5 EZH1 EZR FAAP100 FABP4 FADS1 FADS3 FAM120C FAM222B FAM3A FAM78B FAM86B1 FANCF FARSA FARSB FASN FASTKD4 FBL FBRS FBXL15 FBXL18 FBXL6 FBXO10 FBXO22 FBXO32 FBXO7 FCMR FCN3 FCRLA FDXR FEM1B FJX1 FKBP2 FKBP4 FKBP5 FLYWCH1 FNDC3B FNTB FOSL2 FOXO1 FRMD8 FSD1L FST FTH1 FTL G3BP1 GABPB2 GADD45A GAK GALNT15 GALNT18 GALT GART GATAD2A GBE1 GCNT2 GGNBP2 GHRL GID4 GLRX GLRX2 GLUL GMDS GMEB2 GMPS GNL2 GNL3 GNL3L GORASP1 GPANK1 GPATCH4 GPR180 GPR65 GPX3 GSE1 GSR GSS GSTZ1 GTF3C2 GTPBP1 GTPBP4 GXYLT1 H2AX HACL2 HARS1 HDAC2 HDAC4 HEATR1 HEXB HEY1 HGS HIVEP1 HK1 HK2 HMG20B HMGA1 HMGB3 HMOX1 HNRNPAB HNRNPC HNRNPD HP HPCAL1 HS2ST1 HSP90B1 HSPA12A HSPA4 HSPD1 HSPG2 HTATIP2 HTRA4 HTT HYOU1 ID3 IDH3A IFITM2 IFNAR1 IFT122 IGF1R IGF2R IGFBP2 IKBKG IL13RA1 IL1R1 IL6R ILRUN IMPA2 ING1 INHBB INO80B INPP5F INTS15 INTS3 INTS5 IP6K3 IPO4 IPO8 IQCE IRAK1 IRAK1BP1 IRAK2 ITGA10 ITGB8 ITSN2 JADE1 JADE3 JMJD6 JPT1 JUNB KALRN KANSL1 KATNB1 KCMF1 KCNN3 KCNT2 KCTD1 KCTD11 KHNYN KIAA0930 KIAA1217 KIDINS220 KIF14 KIF16B KIF21A KLC1 KLF6 KLHL15 KLHL2 KLHL29 KLHL8 KPNA1 KPNB1 KRABD5 KRAS KRTAP19-3 L3HYPDH LACC1 LARP1 LARP1B LARP4 LBR LCAT LDLRAD3 LEP LETM1 LIG3 LIMK1 LIMK2 LIMS3 LIPG LITAF LMNB2 LMO2 LONRF1 LONRF3 LRCH4 LRP10 LRP11 LRP4 LRP8 LRRC1 LRRC32 LRRC37A2 LRRC41 LRRC59 LRRC8B LRRN3 LSM7 LTB4R LTV1 MACF1 MACIR MAFF MAFK MAK16 MAN1A2 MAN2A2 MANF MAP3K14 MAP3K6 MAP3K9 MAP4 MAPKAPK3 MAPRE3 MAPT MARK2 MARK4 MAST2 MAST4 MATN3 MATR3 MBD3L1 MBL2 MCFD2 MCM3AP MCOLN1 MDM2 ME1 MED1 MED16 MED19 MED27 MED28 MED8 METTL1 METTL21A METTL6 MFGE8 MFSD12 MGST1 MIB1 MICAL2 MICALL1 MIEN1 MIF MIF4GD MINK1 MITF MKLN1 MKNK2 MMP3 MOB1B MOGS MPDU1 MPZL2 MRAS MRPS16 MRPS23 MRPS5 MRTO4 MSL1 MT1E MT1F MT1G MT1H MT1M MT1X MT2A MTFR1 MTHFD2 MTOR MTRF1 MUSK MVP MYBPH MYC MYG1 MYH14 MYH6 MYOG NABP1 NAMPT NANS NAP1L1 NAPA NASP NAT10 NCDN NCKAP1 NCOA1 NCOA3 NEB NEDD4 NEDD9 NELFE NFAT5 NFIC NFIL3 NHLRC2 NIFK NIP7 NLE1 NLN NME1 NME3 NMRAL1 NMT1 NNMT NOB1 NOC4L NOLC1 NOM1 NOMO2 NOP14 NOP16 NOP56 NPAS2 NPC1 NPR3 NPTX2 NQO1 NRG2 NSF NSMCE4A NT5C NUDT7 NUMA1 NUP153 NUP188 NUP58 NUP88 ODC1 ODF2 ODR4 OLFML2A ORMDL2 OSBPL6 OSBPL8 OSTM1 OTUD4 OTULIN P2RX5 PACSIN2 PANX1 PARD3 PBRM1 PCDH20 PCDHB15 PCDHGC3 PCK1 PCNT PCSK6 PDCD11 PDCD2 PDCD6 PDCD6IP PDE8B PDIA3 PDS5B PECAM1 PEF1 PELI3 PES1 PEX5 PFAS PFDN6 PFKFB2 PFKFB3 PFKP PFN1 PGAP6 PHC2 PHETA1 PHF14 PHF21A PHKA1 PHKG2 PHLDA1 PHTF1 PI4K2A PI4KA PIAS2 PIAS4 PIDD1 PIGQ PIGT PIK3R1 PIK3R3 PIM3 PIR PITPNA PKP4 PLA1A PLA2G15 PLA2G2A PLAA PLCE1 PLCXD3 PLEKHA1 PLEKHB2 PLEKHH1 PLEKHM1 PLIN2 PLXNB2 PM20D2 PNO1 PNPLA3 POGLUT1 POLR1A POLR1C POLR1D POLR1H POLR3E POLRMT POMGNT1 POMT2 POP1 POP5 POPDC2 POR POSTN PPAN PPARG PPFIBP2 PPIA PPIL2 PPIL4 PPIL6 PPM1A PPME1 PPP1R10 PPP1R14B PPP1R3E PPP4R2 PPP4R4 PPRC1 PRELP PRKAB1 PRKAR1A PRKCD PRKCE PRMT3 PRMT5 PRODH PRPF40B PRR13 PRR14L PRRT3 PRUNE2 PRXL2C PSAP PSMA5 PSMA7 PSMB2 PSMC1 PSMC5 PSMD1 PSMD11 PSMD12 PSMD3 PSMD8 PSME3 PSTK PTCD1 PTEN PTGES2 PTPRF PTRH2 PTTG1 PURB PUS1 PUS7 PYGB QSER1 QSOX1 QTRT1 R3HDM4 RAB11FIP3 RAB11FIP5 RAB20 RAB29 RAB3GAP1 RAB3IP RAB4B RAB5IF RAB8B RABGGTB RAC1 RACK1 RAD50 RAD54L2 RAET1E RANBP3 RANGAP1 RARA RARS1 RBBP5 RBM10 RBM15 RBM19 RBM8A RELB RELT REPS2 RERE RETREG2 RETSAT RFFL RFWD3 RHBDD2 RHOB RHOBTB2 RHOU RIC1 RIF1 RIOK1 RIOX2 RIPOR1 RLIM RMC1 RNF141 RNF213 RNF26 RO60 RORA RPA3 RPGR RPL3 RPL37 RPN2 RPP40 RPS27L RPS6 RPS6KA5 RRAD RRM2B RRP12 RRP15 RRP8 RRP9 RRS1 RSAD1 RSBN1 RSL1D1 RTL6 RUNDC1 RUNX1 RUVBL1 RUVBL2 RYK S100A8 S100A9 SAA1 SAA4 SACK1G SAP30 SAT1 SATB2 SBNO2 SCARB2 SCD SCHIP1 SCN1B SCN3B SCYL2 SDC4 SDF2L1 SEC16A SEC22B SEC24A SEC24C SEH1L SELENOH SELENOI SELL SEMA3A SEMA4D SERF2 SERINC2 SERINC3 SERPINA3 SERPINB1 SETD2 SETD6 SETDB1 SETDB2 SF3A1 SF3A2 SF3B2 SGO2 SH3BP4 SH3BP5 SHB SHC1 SHLD1 SHQ1 SIDT2 SIK2 SIPA1L3 SIRPB2 SIX2 SKIC2 SLC12A4 SLC16A10 SLC16A6 SLC16A9 SLC22A23 SLC22A3 SLC22A5 SLC25A28 SLC25A31 SLC25A5 SLC26A2 SLC26A7 SLC27A4 SLC30A2 SLC31A1 SLC35A2 SLC35B4 SLC35F6 SLC36A1 SLC38A1 SLC39A14 SLC39A4 SLC39A9 SLC3A2 SLC43A2 SLC52A2 SLC5A6 SLC66A1 SLC66A2 SLC7A6 SLC9A3 SLCO4A1 SLFN5 SLPI SMAD2 SMAP2 SMARCA4 SMARCC1 SMARCE1 SMC1A SMCO4 SMG5 SMIM29 SMTNL2 SMYD2 SNN SNRNP27 SNRPB SNX5 SOAT1 SOCS3 SOCS4 SOD2 SOX2 SP100 SPAG9 SPAST SPATA18 SPCS3 SPEN SPIDR SPP1 SPPL2C SQOR SQSTM1 SRD5A3 SREBF1 SRP72 SRPK1 SRPRB SRPX SRRM2 SRRT SRXN1 SSH1 SSH2 SSRP1 SSX2IP STAM STARD3 STARD6 STAT1 STAT5B STIP1 STK11 STK11IP STK17A STK38L STK40 STRBP STS STX3 STXBP4 SUN2 SUPT6H SURF1 SURF2 SURF4 SVIL SYMPK SYNCRIP SYNE2 SYNGR2 SYNJ1 SYNPO2 SYNRG TACC2 TACR2 TAF12 TAF1B TAF1C TAF1D TAF6L TATDN1 TAX1BP1 TBC1D15 TBC1D16 TBC1D22A TBC1D22B TBC1D24 TBCD TBL1X TBL2 TBL3 TDP1 TEAD4 TENT5A TEP1 TFCP2L1 TFE3 TGFB3 THADA THAP3 THRAP3 TIAL1 TICAM2 TIMELESS TIMM10 TIMM29 TIMP4 TINF2 TKT TLDC2 TLE3 TMCC3 TMCO6 TMED5 TMEM116 TMEM132B TMEM135 TMEM140 TMEM147 TMEM161A TMEM163 TMEM165 TMEM256 TMEM259 TMEM33 TMEM53 TMEM64 TMEM67 TMF1 TMTC3 TMX1 TNFRSF10B TNFRSF12A TNFRSF1A TNFRSF21 TNIP2 TNS1 TOR3A TP53 TP63 TPGS1 TRABD TRADD TRAF3IP2 TRAF7 TRIM11 TRIM27 TRIM33 TRIM62 TRIM63 TRMT1 TRMT5 TRMT6 TRNT1 TRUB2 TSC22D2 TSC22D3 TSEN54 TSPAN32 TSPAN5 TSPYL2 TTC13 TTC39A TTC39B TTC39C TTC9 TTF2 TUBA1B TUBB3 TUBB4B TUBG1 TWIST1 TWNK TXLNG TXNRD1 TYW2 UBALD1 UBAP2L UBE2K UBE2W UBE2Z UBFD1 UBIAD1 UBN1 UBOX5 UBQLN1 UBR4 UBR5 UCHL1 UCHL3 UCK2 UFD1 UGCG UHMK1 UNKL URB1 USB1 USP22 USP31 UTP14A UTP15 UTP18 UTP3 UTP6 VAC14 VARS1 VCP VCPIP1 VDR VMP1 VPS13D VPS37C WAPL WASL WBP2 WDR26 WDR3 WDR36 WDR4 WDR43 WDR45 WDR5 WDR6 WDR74 WDR75 WFS1 WIZ WNK1 WTAP WWP2 XBP1 XPNPEP1 XPO5 XRCC4 XRN1 XRN2 YARS1 YIPF3 YLPM1 YRDC ZBED1 ZBTB25 ZBTB43 ZBTB7B ZC3H12A ZC3H15 ZCCHC24 ZDHHC9 ZFAND2B ZFAND6 ZFP36L1 ZFP36L2 ZFYVE28 ZGPAT ZKSCAN1 ZMIZ1 ZMYND19 ZMYND8 ZNF213 ZNF280C ZNF354A ZNF442 ZNF473 ZNF485 ZNF562 ZNF593 ZNF598 ZNF608 ZNF628 ZNF641 ZNF653 ZNF655 ZNF667 ZNF70 ZNF718 ZNF750 ZNF79 ZNF805 ZNF875 ZNHIT2 ZNHIT6 ZNRF3 ZP1 ZSCAN9 ZSWIM6

Column: pone.0003686.s006.xls-mas5_up-Unnamed_15
Caption: in ICU patients, compared with control subjects (>2 fold change with a 5% FDR (**Supplemental data sheet S1**)  SAM results(3.61 MB XLS)  Click here for additional data file
Genes (356): AAK1 ABCE1 ABHD2 ABLIM2 ACACA ACACB ACSL4 ADAMTS1 ADAMTS17 ADM AGTRAP AHCYL1 AKIRIN2 AKR1C1 AKR1C2 AKR1C3 ALDH1A3 ALDH3A2 ALPK1 AMOTL1 ANKRD1 ANKRD34A AOX1 APRT ARHGAP20 ARMC8 ARPC4 ARPP21 ASXL2 ATAD2 BABAM2 BAZ1A BEST3 BMAL1 BYSL C1orf198 CARS1 CBFB CCDC47 CCL2 CCPG1 CD2BP2 CD82 CDC42EP3 CDKN1A CEBPA CEBPD CENPL CFLAR CGREF1 CHAC1 CHD9 CHGB CHI3L1 CHMP1B CHRNA1 CHRND CHST1 CKS2 CLIC6 CLN5 CLN8 CMSS1 CNOT12 COBL COL12A1 COL25A1 CPM CSPG4 CSPP1 CST3 CTPS1 CTSD CXCL2 CYP4B1 DCAF1 DDN DDX21 DDX28 DHCR24 DHX36 DIAPH1 DKC1 DNAAF5 DPP3 DUSP4 ECHDC3 EGLN1 EHD3 EIF4A1 ELL2 EPHX1 ERRFI1 ETS2 ETV5 EXOSC4 EZH1 EZR FADS1 FADS3 FAM222B FAM86B1 FASN FBXO32 FCMR FCN3 FCRLA FEM1B FJX1 FKBP5 FNDC3B FNTB FOSL2 FOXO1 FRMD8 GADD45A GCNT2 GLRX GLUL GMDS GMEB2 GNL3L GPATCH4 GPR180 GPX3 HDAC4 HEY1 HK2 HMG20B HMGB3 HMOX1 HP HS2ST1 HTATIP2 IGF2R IL6R INHBB IRAK1 IRAK2 ITGA10 KANSL1 KCNN3 KCTD1 KLHL29 KRAS LCAT LDLRAD3 LEP LIMK1 LIMS3 LIPG LMNB2 LMO2 LRP4 LRRC1 LRRN3 LSM7 MACIR MAFF MAP3K14 MAST4 MDM2 MFGE8 MFSD12 MGST1 MICAL2 MMP3 MPZL2 MT1E MT1F MT1G MT1H MT1M MT1X MT2A MTFR1 MUSK MVP MYBPH MYC MYH6 NABP1 NAP1L1 NFAT5 NFIL3 NHLRC2 NLE1 NME1 NMRAL1 NMT1 NNMT NPC1 NPR3 NPTX2 NQO1 NRG2 NSF NT5C ODF2 OLFML2A OSBPL6 OSBPL8 OSTM1 OTUD4 PBRM1 PCDH20 PCK1 PFKFB3 PFKP PHC2 PHKA1 PHKG2 PHLDA1 PI4KA PIK3R3 PLA1A PLA2G2A PLCXD3 PLEKHH1 PLXNB2 PNPLA3 POR POSTN PPAN PPFIBP2 PPIA PPIL4 PPP1R3E PPP4R4 PPRC1 PRELP PRKAR1A PRRT3 PRUNE2 PSMD8 PYGB QSER1 QSOX1 RAB3IP RAB4B RAET1E RANBP3 RANGAP1 RARA REPS2 RFFL RHOB RHOU RIPOR1 RNF141 RNF213 RPS6KA5 RRAD RUNX1 RYK S100A8 S100A9 SAA1 SAA4 SACK1G SAT1 SBNO2 SCD SDC4 SERPINA3 SF3A2 SH3BP4 SLC16A6 SLC16A9 SLC22A3 SLC22A5 SLC25A5 SLC26A7 SLC36A1 SLC38A1 SLC39A14 SLC3A2 SLC43A2 SLC5A6 SLC66A1 SLC7A6 SLC9A3 SLPI SMAP2 SMARCA4 SNN SOCS3 SOCS4 SOD2 SPEN SPIDR SPPL2C SQSTM1 SREBF1 SRXN1 SSRP1 SSX2IP STK17A STK40 STRBP SURF1 SURF2 SYNE2 SYNPO2 TACC2 TACR2 TAF6L TATDN1 TBC1D22B TFCP2L1 TFE3 TGFB3 TICAM2 TIMELESS TKT TLE3 TMEM132B TMEM140 TMEM163 TNFRSF12A TNFRSF1A TNS1 TRAF3IP2 TRAF7 TRIM62 TRMT1 TRMT6 TSPAN32 TSPAN5 TTC39B TWIST1 TWNK UBALD1 UBE2W UCK2 UGCG URB1 USP31 VARS1 VDR VMP1 WDR26 WDR4 WFS1 WIZ XRCC4 XRN1 YLPM1 ZC3H12A ZNF442 ZNF641 ZNF653 ZNF655 ZNF750 ZNF875 ZNHIT2

Column: pone.0003686.s006.xls-mas5_down-Unnamed_1
Caption: in ICU patients, compared with control subjects (>2 fold change with a 5% FDR (**Supplemental data sheet S1**)  SAM results(3.61 MB XLS)  Click here for additional data file
Genes (530): AAMDC AAR2 ABCB4 ABCC6 ABHD14A ABR ABRA ACOT11 ACSL6 ACTB ACTN2 ACTN3 ADAM19 ADAMTSL4 ADCY1 ADCY2 ADGRB3 ADGRD1 AFF3 AGL AGMAT AIG1 ALDH1A2 AMACR AMPD1 ANGPT1 ANK1 ANKH AOPEP APBB2 APLN APLNR APOBEC2 AQP4 ARG2 ARHGAP18 ARHGAP24 ARK2C ARX ASAH1 ASB11 ASB15 ASB4 ASPA ASPN ATP1B4 ATP23 ATP2B2 ATP8A1 ATP8B1 ATXN1 B3GALNT2 BCL2 BHLHE41 BLTP1 BPGM BTBD6 BTG2 C10orf71 C1QTNF3 C3orf18 CA14 CA3 CACNA1S CALML6 CAMK2G CAMTA1 CAPN3 CAPN6 CASP2 CASQ1 CAT CAV3 CCDC80 CCNG1 CCT8L2 CD24 CD36 CD38 CDCA7L CDH13 CDKN2C CDNF CEP295 CEP85 CFAP58 CHEK1 CHRDL1 CIART CIROZ CLASP2 CLCN1 CLEC3B CLGN CLIC5 CMBL CNNM4 COL12A1 COL15A1 COL1A1 COL1A2 COL21A1 COL3A1 COL5A1 COX6A2 CPE CREB5 CRISP2 CSRP3 CTBP1 CTNNA3 CTXN3 CX3CR1 CXCL12 CYP2J2 CYP39A1 CYSLTR1 DAAM1 DAPK2 DBI DBP DDAH1 DENND1B DGLUCY DHRS7C DIP2C DIPK1A DIXDC1 DKK2 DLG1 DLK1 DNAJB4 DNAJC16 DNASE2B DOK5 DPT DTNA DUSP10 DUSP26 DYRK1B DYRK2 E2F8 ECHDC2 EEF1G EFR3B EML1 ENAM ENDOD1 ENTPD3 EPB41L2 EPHA10 ESR1 ESRRG EXOC4 EXOC6 EXTL1 EYA1 FANCF FBN1 FBP2 FBXO3 FBXO40 FGL2 FHL2 FHL3 FILIP1L FLRT3 FN1 FNDC1 FNDC5 FPR3 FRAS1 FRMD6 FRY FYCO1 FZD7 GAB1 GALNT12 GAMT GAS2 GASK1B GATM GLIPR2 GNB5 GOLGA7 GOT1 GPT2 GRK5 GTF3C2 GYPC HADH HBEGF HCFC1R1 HCN1 HDAC5 HDAC9 HDGFL3 HECW2 HERC1 HIPK3 HLTF HMCN2 HMGB2 HOMER2 HOXA3 HSPA2 HSPB2 HTR7 IBSP IDH1 IFIT1 IGDCC4 IL12B IL17D INMT IPCEF1 IRS1 ITGB1BP2 ITGB6 ITGBL1 ITIH5 JAK2 JUND KALRN KBTBD12 KCNB2 KCNN2 KCNS3 KCNT2 KDELR3 KIF6 KITLG KLF12 KLHDC3 KMT2A KREMEN1 KRT31 LAMA4 LAPTM4B LDAF1 LDB3 LDLRAD4 LGALS1 LGI1 LGR5 LMCD1 LMO1 LMOD1 LMOD2 LRP1B LRRC20 LRRC39 LRRC3B LRRC51 LSMEM2 LUM MACROD2 MAF MAGI1 MAMLD1 MAN1C1 MAP3K7CL MAP6D1 MARCKS MASP1 MBD2 MBOAT1 MBP MDFIC MEF2C MET MFAP4 MFAP5 MGST3 MIA2 MIB1 MICAL2 MLF1 MLIP MLLT3 MN1 MPP7 MPPED2 MRC2 MSI2 MSTN MTARC2 MTHFD2L MTUS1 MUSTN1 MXRA5 MYH4 MYH7B MYH8 MYL3 MYL4 MYL6B MYLIP MYOM1 MYOM2 MYOT MYOZ2 MYOZ3 N4BP2L2 NDN NDUFC1 NEDD1 NEK10 NFIB NIPSNAP3B NMNAT3 NOS1 NR3C2 NRAP NREP NTF4 OLFML1 OLFML2B OMD OPCML OTUD1 OXNAD1 P2RY1 PAK6 PALM2AKAP2 PAPPA PAQR9 PARP15 PATJ PBRM1 PCGF5 PCYOX1 PDE4DIP PDE5A PDGFD PDLIM2 PDLIM5 PDP1 PDS5B PDZRN3 PEBP4 PENK PER3 PFKFB1 PFKFB4 PGAM2 PHTF2 PIAS2 PIK3C2B PKIA PLAAT1 PLCB1 PLCD4 PLCL1 PLCL2 PLN PLXDC1 PLXNC1 PNPLA4 POLB PPFIA2 PPID PPM1J PPM1K PPP1R16A PPP1R1C PPP1R3A PPP2R3A PRDM5 PREPL PRICKLE1 PRKCQ PRMT8 PROX1 PRR16 PRRG1 PRSS23 PSMD6 PTGDS PTP4A1 PTPA PTPN3 PTPRR PVALB RAB10 RAMP2 RASGRP3 RASL10B RASL12 RAVER2 RBFOX2 RBL1 RBM33 RCAN2 RCSD1 RECQL4 REEP1 RERG RET RGS3 RGS9BP RHOBTB1 RHOBTB2 RNF144A RNF150 RNF24 RORA RSPO3 RTN4 RUNX1T1 RWDD3 RXRG RYR3 SACK1B SAMD13 SAMD4A SBK1 SCML4 SCN2B SCN7A SCRG1 SCUBE2 SDC3 SEC14L5 SEC16B SEMA3C SEMA6C SEMA6D SERPINE2 SEZ6 SFRP4 SGCB SGCG SGSM2 SH3KBP1 SHISA2 SHISA4 SHMT1 SLC12A2 SLC16A1 SLC18B1 SLC20A2 SLC25A12 SLC25A30 SLC25A34 SLC25A36 SLC25A40 SLC27A5 SLC29A1 SLC2A4RG SLC38A3 SLC45A3 SLC4A4 SLC6A1 SLMAP SMARCA2 SMCO1 SMTN SMTNL1 SNAI3 SNTB1 SNX20 SPACA4 SPX SRPK3 STRN3 SULF1 SYNE1 SYNRG TAL2 TBC1D7 TCEA3 TCF3 TECRL TENM2 TET1 TFRC THPO THSD4 TICAM2 TIGD3 TLE1 TM6SF1 TMCC1 TMEM108 TMEM119 TMEM131L TMEM163 TMEM182 TMEM266 TMEM52 TNFRSF19 TNNI1 TNNT3 TNXB TOB1 TPM3 TPSAB1 TRAK1 TRIB1 TRIM40 TRIM7 TRPV3 TSPAN2 TTC3 TXLNB TYRP1 UBE2D1 UNC13C UPK3A USP2 USP46 USP54 USP6 VDAC3 VGLL2 VSNL1 WDR62 WNT5A XPO4 ZFHX4 ZKSCAN8 ZNF253 ZNF273 ZNF469 ZNF680 ZNF710 ZNF711 ZNF784 ZNRF1

Column: pone.0003686.s006.xls-mas5_down-Unnamed_8
Caption: in ICU patients, compared with control subjects (>2 fold change with a 5% FDR (**Supplemental data sheet S1**)  SAM results(3.61 MB XLS)  Click here for additional data file
Genes (441): AAMDC AAR2 ABCB4 ABCC6 ABRA ACOT11 ACSL6 ACTN2 ACTN3 ADAM19 ADAMTSL4 ADCY1 ADGRB3 ADGRD1 AFF3 AGL AGMAT AIG1 ALDH1A2 AMACR AMPD1 ANGPT1 ANK1 ANKH AOPEP APBB2 APLN APOBEC2 AQP4 ARG2 ARHGAP18 ARHGAP24 ARK2C ARX ASAH1 ASB11 ASB15 ASB4 ASPA ASPN ATP1B4 ATP2B2 ATP8A1 ATP8B1 ATXN1 B3GALNT2 BCL2 BHLHE41 BLTP1 BTG2 C10orf71 C1QTNF3 CA14 CA3 CACNA1S CALML6 CAMTA1 CAPN3 CAPN6 CASP2 CASQ1 CAT CAV3 CCDC80 CCT8L2 CD24 CD36 CD38 CDCA7L CDH13 CDKN2C CDNF CEP295 CEP85 CFAP58 CHEK1 CHRDL1 CIART CIROZ CLASP2 CLCN1 CLEC3B CLGN CNNM4 COL12A1 COL15A1 COL1A1 COL1A2 COL21A1 COL3A1 COL5A1 COX6A2 CREB5 CRISP2 CSRP3 CTNNA3 CTXN3 CX3CR1 CXCL12 CYP2J2 CYP39A1 CYSLTR1 DAAM1 DAPK2 DBI DBP DDAH1 DENND1B DHRS7C DIP2C DIXDC1 DKK2 DLG1 DLK1 DNAJB4 DNAJC16 DNASE2B DOK5 DPT DTNA DYRK1B E2F8 EEF1G EFR3B EML1 ENAM ENDOD1 ENTPD3 EPB41L2 EPHA10 ESR1 ESRRG EXOC6 EXTL1 EYA1 FANCF FBN1 FBP2 FBXO3 FBXO40 FGL2 FHL2 FILIP1L FLRT3 FN1 FNDC1 FNDC5 FPR3 FRAS1 FRMD6 FRY FYCO1 FZD7 GAB1 GALNT12 GAS2 GASK1B GATM GLIPR2 GNB5 GOLGA7 GOT1 GPT2 GRK5 GTF3C2 GYPC HADH HBEGF HCN1 HDAC5 HDAC9 HDGFL3 HECW2 HERC1 HIPK3 HMCN2 HSPA2 HSPB2 HTR7 IBSP IFIT1 IL12B IL17D INMT IRS1 ITGB1BP2 ITGB6 ITIH5 JAK2 KALRN KBTBD12 KCNB2 KCNN2 KCNS3 KCNT2 KIF6 KITLG KLF12 KLHDC3 KMT2A KREMEN1 KRT31 LAPTM4B LDAF1 LDB3 LDLRAD4 LGALS1 LGI1 LGR5 LMCD1 LMO1 LMOD1 LRP1B LRRC20 LRRC39 LRRC3B LRRC51 LSMEM2 LUM MACROD2 MAF MAGI1 MAN1C1 MAP3K7CL MAP6D1 MARCKS MASP1 MBD2 MBOAT1 MDFIC MEF2C MFAP4 MFAP5 MGST3 MIA2 MIB1 MICAL2 MLF1 MLIP MN1 MPP7 MPPED2 MSI2 MSTN MUSTN1 MXRA5 MYH4 MYH7B MYH8 MYL3 MYL4 MYL6B MYLIP MYOM1 MYOM2 MYOT MYOZ2 MYOZ3 N4BP2L2 NDUFC1 NEDD1 NEK10 NFIB NIPSNAP3B NMNAT3 NOS1 NR3C2 NRAP NREP NTF4 OLFML1 OLFML2B OMD OPCML OTUD1 OXNAD1 P2RY1 PAK6 PALM2AKAP2 PAPPA PAQR9 PARP15 PATJ PBRM1 PCGF5 PCYOX1 PDE4DIP PDE5A PDGFD PDLIM2 PDLIM5 PDP1 PDS5B PDZRN3 PEBP4 PENK PER3 PFKFB1 PFKFB4 PGAM2 PHTF2 PIAS2 PIK3C2B PKIA PLAAT1 PLCB1 PLCL1 PLN PLXDC1 PLXNC1 PNPLA4 PPM1J PPM1K PPP1R16A PPP1R1C PPP1R3A PPP2R3A PRDM5 PREPL PRICKLE1 PRKCQ PRR16 PRSS23 PSMD6 PTGDS PTPN3 PTPRR PVALB RAB10 RAMP2 RASGRP3 RASL10B RASL12 RAVER2 RBFOX2 RBM33 RCAN2 RCSD1 RECQL4 REEP1 RERG RET RGS3 RHOBTB1 RHOBTB2 RNF144A RNF150 RNF24 RSPO3 RWDD3 RXRG RYR3 SACK1B SAMD4A SBK1 SCML4 SCN2B SCN7A SCRG1 SCUBE2 SDC3 SEC14L5 SEC16B SEMA6D SERPINE2 SEZ6 SFRP4 SGCB SGCG SGSM2 SHISA2 SHISA4 SHMT1 SLC12A2 SLC16A1 SLC18B1 SLC25A12 SLC25A30 SLC25A34 SLC25A36 SLC25A40 SLC27A5 SLC2A4RG SLC38A3 SLC45A3 SLC6A1 SLMAP SMCO1 SMTNL1 SNAI3 SNX20 SPACA4 SPX STRN3 SULF1 TAL2 TBC1D7 TCF3 TECRL TENM2 TET1 TFRC THPO THSD4 TICAM2 TIGD3 TLE1 TM6SF1 TMEM108 TMEM119 TMEM163 TMEM182 TMEM266 TMEM52 TNFRSF19 TNNI1 TOB1 TPM3 TPSAB1 TRAK1 TRIM40 TRIM7 TRPV3 TSPAN2 TTC3 TXLNB TYRP1 UBE2D1 UNC13C UPK3A USP2 USP54 USP6 VSNL1 WDR62 WNT5A XPO4 ZKSCAN8 ZNF273 ZNF469 ZNF711

Column: pone.0003686.s006.xls-mas5_down-Unnamed_15
Caption: in ICU patients, compared with control subjects (>2 fold change with a 5% FDR (**Supplemental data sheet S1**)  SAM results(3.61 MB XLS)  Click here for additional data file
Genes (154): AAMDC ABCB4 ABCC6 ACOT11 ACSL6 ACTN3 ADGRD1 AGMAT AIG1 ALDH1A2 ANGPT1 AQP4 ASB15 ASB4 ASPA ATP1B4 ATP2B2 BCL2 BHLHE41 BLTP1 CA14 CALML6 CAMTA1 CAPN6 CASQ1 CCDC80 CD24 CD36 CD38 CDCA7L CIROZ COL15A1 COL1A1 COL3A1 CREB5 CSRP3 CTXN3 CX3CR1 CYP2J2 CYP39A1 DHRS7C DIXDC1 DKK2 DLG1 DNAJC16 DOK5 DTNA EML1 EPB41L2 ESR1 EYA1 FANCF FBP2 FBXO40 FILIP1L FNDC1 FRAS1 HCN1 HDAC9 HDGFL3 IBSP IFIT1 IL12B IL17D IRS1 ITGB6 JAK2 KCNN2 KRT31 LDAF1 LDLRAD4 LGI1 LMCD1 LMOD1 LRP1B LSMEM2 LUM MASP1 MDFIC MIB1 MLF1 MLIP MPP7 MPPED2 MXRA5 MYH7B MYH8 MYOM1 MYOT MYOZ3 NDUFC1 NIPSNAP3B NMNAT3 NREP OPCML OTUD1 P2RY1 PDLIM5 PDP1 PDZRN3 PEBP4 PENK PER3 PGAM2 PHTF2 PIAS2 PLN PPM1K PPP1R1C PPP1R3A PPP2R3A PREPL PRR16 PRSS23 PTPN3 PTPRR PVALB RAB10 RASL12 REEP1 RGS3 RNF150 SACK1B SEC14L5 SEMA6D SEZ6 SFRP4 SHISA2 SLC25A30 SLC25A34 SLC6A1 SMCO1 SMTNL1 SNAI3 SNX20 SPX STRN3 TAL2 TECRL TET1 TFRC TLE1 TM6SF1 TMEM108 TMEM182 TMEM52 TNFRSF19 TOB1 TYRP1 UBE2D1 UNC13C USP2 WDR62 XPO4

Column: pone.0003686.s007.xls-Table-Unnamed_0
Caption: micro-array chip, expression of 82 genes were regulated in muscle of the septic patients (**Supplemental data sheet S2**)  Expression of mitochondrial genes from the micro-aray analysis.(0.09 MB XLS)  Click here for additional data file
Genes (349): AASS ABAT ABCB10 ABCB6 ABCB7 ABCB8 ACAA2 ACAD8 ACADL ACADM ACADS ACADSB ACADVL ACAT1 ACO2 AIFM1 AK2 AK3 AKAP1 AKAP10 ALAS1 ALAS2 ALDH1B1 ALDH2 ALDH4A1 ALDH5A1 ALDH6A1 AMT ARG2 ATP5F1A ATP5F1B ATP5F1C ATP5F1D ATP5F1E ATP5IF1 ATP5MC1 ATP5MC2 ATP5MC3 ATP5MF ATP5MG ATP5MJ ATP5PB ATP5PF ATP5PO ATPAF1 ATPAF2 AUH BCAT2 BCKDHA BCKDHB BCKDK BCS1L BDH1 C1QBP CA5A CA5B CKMT1A CKMT2 CLPP CLPX COQ2 COQ3 COX10 COX11 COX18 COX4I1 COX4I2 COX5A COX5B COX7A1 COX7A2L COX7B COX8A CPOX CPS1 CPT2 CS CYC1 CYP11A1 CYP11B1 CYP11B2 CYP24A1 CYP27A1 CYP27B1 D2HGDH DAP3 DBT DECR1 DGUOK DHODH DIABLO DLAT DLD DLST DMAC2L DMGDH DNAJA3 DUT ECH1 ECHS1 ECI1 ENDOG ETFA ETFDH ETHE1 FARS2 FDX1 FDXR FECH FH FIS1 FPGS FXN GATB GATD3 GATM GCAT GCDH GCSH GLDC GLRX2 GLS GLS2 GLUD2 GOT2 GPD2 GPX4 GRPEL1 GSR HADH HADHA HARS2 HIBADH HMGCL HMGCS2 HSCB HSPA9 HSPD1 HSPE1 HTRA2 IDH2 IDH3A IDH3B IDH3G ISCU IVD KGD4 L2HGDH LDHD LETM1 LIPT1 LONP1 MARS2 MAVS MCAT MCCC1 MCCC2 MCEE MDH2 ME2 ME3 MECR METAP1D MIPEP MLYCD MMUT MRPL10 MRPL11 MRPL12 MRPL13 MRPL18 MRPL19 MRPL23 MRPL27 MRPL28 MRPL3 MRPL32 MRPL34 MRPL35 MRPL36 MRPL37 MRPL39 MRPL40 MRPL41 MRPL42 MRPL43 MRPL44 MRPL45 MRPL46 MRPL47 MRPL49 MRPL52 MRPL55 MRPL9 MRPS10 MRPS11 MRPS12 MRPS14 MRPS15 MRPS16 MRPS17 MRPS18A MRPS18B MRPS18C MRPS21 MRPS22 MRPS24 MRPS25 MRPS26 MRPS28 MRPS30 MRPS31 MRPS33 MRPS34 MRPS35 MRPS6 MRPS7 MRPS9 MTARC2 MTCH1 MTERF1 MTFR1 MTHFD2 MTIF2 MTRF1 MTRF1L MTRR NDUFA10 NDUFA9 NDUFAB1 NDUFAF1 NDUFB2 NDUFB5 NDUFB8 NDUFC1 NDUFS1 NDUFS2 NDUFS3 NDUFS4 NDUFS6 NDUFS7 NDUFS8 NDUFV1 NDUFV2 NDUFV3 NFS1 NME4 NNT NT5M NUDT9 OAT OGDH OPA1 OTC OXA1L OXCT1 OXCT2 OXSM PC PCCA PCCB PCK2 PDF PDHA1 PDHA2 PDHB PDK1 PDK2 PDK3 PDK4 PINK1 PITRM1 PMPCA POLG2 POLRMT PPIF PRDX3 PRDX5 PRODH PYURF REXO2 RHOT1 RHOT2 SARDH SARS2 SCO1 SCO2 SDHA SDHAF3 SDHB SDHC SDHD SHMT2 SIRT3 SLC25A1 SLC25A10 SLC25A11 SLC25A12 SLC25A13 SLC25A14 SLC25A15 SLC25A19 SLC25A2 SLC25A20 SLC25A22 SLC25A27 SLC25A32 SLC35A3 SMCP SOD2 SUCLA2 SUCLG1 SUCLG2 SUOX TAMM41 TFAM TFB2M TIMM10 TIMM10B TIMM13 TIMM17A TIMM17B TIMM23 TIMM44 TIMM8A TIMM8B TIMM9 TK2 TOMM20 TOMM22 TOMM34 TOMM40 TOMM70 TRAP1 TRIT1 TRNT1 TSFM TUFM TXN2 TXNRD2 UCP1 UCP2 UCP3 UQCRC1 UQCRC2 UQCRFS1 UQCRH WARS2 YARS2

Column: pone.0003686.s008.xls-Atrogens-Unnamed_1
Caption: and found good agreement, with the exception of the genes involved in energy metabolism (**Supplemental data sheet S3**)  Comparison of expression of atrogens identified in muscle of catabolic and disuse animal models (common to all models) and septic patients.(0.05 MB XLS)  Click here for additional data file
Genes (44): ATF4 ATP5F1A CKMT2 COL1A1 COL5A2 CPE CSNK2A2 CTSV DLAT EIF4A2 EIF4EBP1 EIF4G3 EZH1 FBN1 FBXO32 FN1 IMPDH2 ITM2A JUNB LDHA LGALS1 MDH1 MT1B MYL5 NDUFV2 OXCT1 PGAM1 PGAM2 PHKG1 PSMA1 PSMB3 PSMB4 PVALB RANBP9 RPL12 RPS27A SAT1 SLC25A6 TPI1 TXNL1 UBA52 UBB UBC USP14

Column: pone.0003686.s008.xls-unique_disuse-Unnamed_1
Genes (24): ATF6B BLVRB CAP2 CARM1 CHRNA1 COX7B DDX6 DYSF GCLM IDH3B IL17F KCNN3 KIF21B MYOG NCAM1 NDUFA5 POR PPP5C PRNP SLC3A1 SLN ST14 UQCRC2 ZNF45

Column: pone.0003686.s008.xls-unique_to_catabolic-Unnamed_1
Genes (21): AMPD3 BNIP3 COL15A1 COL3A1 ENO3 GABARAPL1 IFRD1 IGFBP5 MAF MT1E NDUFB5 NDUFB8 NDUFS1 NFE2L2 NUCLEOLIN PFKFB3 PSMA5 PSMC4 SMOC2 SRCAP TERF1

Column: pone.0003686.s009.xls-MYC_gene_network_list-2000-2007_Ingenuity_Systems_Inc_All_rights_reserved
Caption: response pathway was highly regulated in ICU patients (Figure 2, p = 1.4×10-5 and **supplemental data set S4**)  Gene network lists.(0.10 MB XLS)  Click here for additional data file
Genes (33): ACSL4 ANXA4 CDCA7L CPD CSPG4 DHX36 DKC1 EGLN1 EIF3A EIF3B EIF3D EPB41L2 FBL GART GNL2 HTATIP2 IMPA2 MGST3 MYC NAP1L1 NAT10 NOP56 PFKP PLA1A PRMT3 PUS1 RAB10 RIOK1 RSL1D1 SERINC3 TKT TRUB2 VARS1

Column: pone.0003686.s009.xls-MYC_gene_network_list-Unnamed_3
Caption: response pathway was highly regulated in ICU patients (Figure 2, p = 1.4×10-5 and **supplemental data set S4**)  Gene network lists.(0.10 MB XLS)  Click here for additional data file
Genes (33): ACSL4 ANXA4 CDCA7L CPD CSPG4 DHX36 DKC1 EGLN1 EIF3A EIF3B EIF3D EPB41L2 FBL GART GNL2 HTATIP2 IMPA2 MGST3 MYC NAT10 NOP56 PFKP PLA1A PRMT3 PUS1 RAB10 RIOK1 RSL1D1 SERINC3 SQOR TKT TRUB2 VARS1

Column: pone.0003686.s009.xls-tgfb_related_gene_nets-2000-2007_Ingenuity_Systems_Inc_All_rights_reserved
Caption: response pathway was highly regulated in ICU patients (Figure 2, p = 1.4×10-5 and **supplemental data set S4**)  Gene network lists.(0.10 MB XLS)  Click here for additional data file
Genes (27): ABCA1 AHCYL1 CEBPZ CHRNA1 CHRND COL1A2 COL3A1 CST3 EDN1 EDNRB EIF4E2 FOSL2 GABPB2 HARS1 INHBB ITGB6 JUNB NELFE NFIL3 ODC1 PLEKHA1 RPN2 SCD SCN1B TGFB3 TOB1 UBE2D1

Column: pone.0003686.s009.xls-tgfb_related_gene_nets-Unnamed_3
Caption: response pathway was highly regulated in ICU patients (Figure 2, p = 1.4×10-5 and **supplemental data set S4**)  Gene network lists.(0.10 MB XLS)  Click here for additional data file
Genes (30): ABCA1 ADAM19 AHCYL1 CEBPZ CHRNA1 CHRND COL1A2 COL3A1 CST3 EDN1 EDNRB EIF4E2 FOSL2 GABPB2 HARS1 INHBB ITGB6 JUNB NELFE NFIL3 NREP ODC1 PLEKHA1 RPN2 SCD SCN1B SLC39A4 TGFB3 TOB1 UBE2D1

Column: pone.0003686.s009.xls-ers1_related_net-2000-2007_Ingenuity_Systems_Inc_All_rights_reserved; pone.0003686.s009.xls-ers1_related_net-Unnamed_3
Caption: response pathway was highly regulated in ICU patients (Figure 2, p = 1.4×10-5 and **supplemental data set S4**)  Gene network lists.(0.10 MB XLS)  Click here for additional data file
Genes (29): ABCB6 ADAMTS1 CD82 CTSD CXXC1 DRAP1 ESR1 FASN GADD45A GORASP1 IGF2R MAFF MED1 MED16 MT1E POLR1C POLR3E POLRMT RBBP5 RBFOX2 SETD2 SF3A1 SF3A2 SLC25A5 SLC35A2 SPEN TAF1B TBL1X TP63

Column: pone.0003686.s009.xls-IL6_mir21_gene_network-2000-2007_Ingenuity_Systems_Inc_All_rights_reserved
Caption: response pathway was highly regulated in ICU patients (Figure 2, p = 1.4×10-5 and **supplemental data set S4**)  Gene network lists.(0.10 MB XLS)  Click here for additional data file
Genes (30): ACSBG1 AIMP2 CANT1 CD82 CIB1 CSE1L CTPS1 EIF3A EIF4A1 EIF4E EIF4G1 F2 FGL2 GP1BB IL6 IL6R KPNA1 LARS1 LMNB1 MLF1 PRKCB PSME3 RAP1B RARS1 SOD2 TENT5A UBR5 XPO5 YWHAZ ZMYND8

Column: pone.0003686.s009.xls-nrf2_oxidative_stress-2000-2007_Ingenuity_Systems_Inc_All_rights_reserved; pone.0003686.s010.xls-nrf2_oxidative-2000-2007_Ingenuity_Systems_Inc_All_rights_reserved
Caption: response pathway was highly regulated in ICU patients (Figure 2, p = 1.4×10-5 and **supplemental data set S4**)  Gene network lists.(0.10 MB XLS)  Click here for additional data file
Genes (46): AKR7A2 AKT1 AOX1 ATF4 BACH1 CAT CBR1 CCT7 CLPP CUL3 EIF2AK3 EPHX1 ERP29 FKBP5 FMO1 FOSL1 FTH1 FTL GCLC GCLM GPX2 GSR HACD3 HERPUD1 HMOX1 KEAP1 MAF MAP2K5 MAP3K1 MAP3K5 MAPK7 PPIB PRDX1 PRRT2 RAF1 SCARB1 SLC35A2 SOD1 SQSTM1 STIP1 TXN TXNRD1 UBB UBE2K USP14 VCP

Column: pone.0003686.s009.xls-nrf2_oxidative_stress-Unnamed_5; pone.0003686.s010.xls-nrf2_oxidative-Unnamed_5
Caption: response pathway was highly regulated in ICU patients (Figure 2, p = 1.4×10-5 and **supplemental data set S4**)  Gene network lists.(0.10 MB XLS)  Click here for additional data file
Genes (41): AKT1 AOX1 ATF4 BACH1 CBR1 CCT7 CDC34 CLPP EIF2AK3 EPHX1 ERP29 FKBP5 FMO1 FOS FOSL1 FTH1 FTL GCLC GCLM GPX2 GSK3B GSR HACD3 HERPUD1 HMOX1 KEAP1 MAP3K1 MAPK7 PPIB PRDX1 RAF1 RBX1 SCARB1 SLC35A2 SQSTM1 STIP1 TXN TXNRD1 UBB USP14 VCP

Column: pone.0003686.s009.xls-insulin_receptor_action-2000-2007_Ingenuity_Systems_Inc_All_rights_reserved; pone.0003686.s010.xls-insulin_signaling-2000-2007_Ingenuity_Systems_Inc_All_rights_reserved
Caption: response pathway was highly regulated in ICU patients (Figure 2, p = 1.4×10-5 and **supplemental data set S4**)  Gene network lists.(0.10 MB XLS)  Click here for additional data file
Genes (34): AKT1 ATP8A2 BAD CRK FOXO1 FOXO3 FOXO4 GAB1 GRB10 GRB2 GYS1 IARS1 INPP5D IRS1 MAPK8 NCK1 PDE3B PDK1 PTEN PTPN1 PTPN11 PTPRF RAF1 RAPGEF1 RHOQ SGK1 SHC1 SLC2A4 SOCS3 STXBP4 TSC1 TSC2 VAMP2 XYLT2

Column: pone.0003686.s009.xls-insulin_receptor_action-Unnamed_5; pone.0003686.s010.xls-insulin_signaling-Unnamed_5
Caption: response pathway was highly regulated in ICU patients (Figure 2, p = 1.4×10-5 and **supplemental data set S4**)  Gene network lists.(0.10 MB XLS)  Click here for additional data file
Genes (23): ACLY CBL EIF4E EIF4EBP1 FOXO4 GRB10 IRS1 LIPE MAPK8 MTOR PDPK1 PTPN1 PTPRF RAF1 RAPGEF1 RHOQ SGK1 SHC1 SLC2A4 SOCS3 STX4 TRIP10 TSC1
